Paper: PMC6281603
Gene lists read by software from the paper's tables and supplementary files (Rummagene). Names were converted to human gene symbols, whatever the organism studied; row order is not kept.

Column: 41467_2018_7692_MOESM8_ESM.xlsx-PUFA_Cluster-eGene
Caption: B, of eQTL associations with the target genes within the FADS region (Supplementary Data **5**)  Dataset 5
Genes (2042): AMY2B, EXT1, ADO, PACSIN3, CHRNB1, ABR, SBK1, KLF12, ZNF300, PDK2, CENPO, MSRB3, RIDA, ZBTB24, SLC35G2, FADS2, LAPTM4A, JAK2, DPEP3, SLC22A25, LRPAP1, ZNF804A, HSD3B7, KCNIP2, PLCL1, ATXN2L, ANGPTL4, SLC38A9, SLC44A2, PBK, SPDYA, PEPD, RGS5, MVB12B, SLC17A1, FAN1, STIM2, CD5, SCAP, PDLIM7, PAOX, MTMR3, CSNK1G1, CDH23, RSRC1, NDUFB10, AS3MT, HMCES, CCDC92, KLF7, FGD4, TSPAN14, JMJD1C, FAM171B, ZCWPW1, GIGYF1, RNF130, ARMC9, PRKAB1, UBASH3B, GAL3ST2, CALCRL, LIN9, PEAK3, MAP3K8, TMEM154, WNK1, RUNX2, SNTA1, GRM8, PHYHIPL, CUBN, SLC41A1, ENKD1, NDFIP1, CACNA1I, RNASET2, DDX55, HOXA1, IL27, ZNF697, LRRC37B, CYC1, WDR26, YDJC, PDGFB, PPDPFL, CYP2W1, SANBR, ZFAND3, CCDC88B, ENOX1, UBXN2B, HSPG2, NPC1L1, XDH, TP53I13, KDM4B, BCL2L13, GINM1, MGAT4B, CYP2C19, RBMS2, LTBR, NUBP2, ABI1, SPRYD4, NDUFV2, CMTM8, CTNNAL1, PDK3, RNF150, UBXN4, NDST2, TRPM2, SLC25A33, PARN, POLE3, CENPW, SAFB2, SDHC, PARP12, CCDC3, SIK2, IKBKE, MADD, PTK2, PM20D2, VPS13C, SH3RF2, LRCH1, CEP63, ADAMTS2, UNC5D, MATCAP1, PRPH2, RSRP1, NFATC3, DNAJC1, HAT1, DTD1, MAF1, ATP6V1E2, SLC5A6, SCUBE3, ZFP91, GSTM2, SNX21, CAV1, TXNRD2, BMERB1, KIF1C, TTLL4, NME3, RYBP, FGD6, GOLM2, SPRN, CCT6B, GREM1, NYAP1, PITX1, FASTKD2, WFIKKN1, ERGIC3, HOOK2, LIPC, CDH1, RALGPS2, EFHD1, EIF2B1, LOXL2, CORO6, TRIM27, CCNG2, UTP20, TSEN2, THPO, DNMBP, ATG16L1, HSD17B4, EEPD1, ADCY3, MAN2C1, CNPPD1, KIRREL1, ENTPD6, KPNB1, PIGF, HDAC11, TMEM176B, PUSL1, FBXW2, AAGAB, TRPV4, MYC, S1PR3, ALDH8A1, PPP3R1, GPN1, RBM6, PRKG2, NELFCD, TMEM17, TTC34, EIF3E, NUAK2, CDC14B, NCOA6, SCN2B, NHLRC4, RIT1, HOGA1, FGFR4, ABHD3, CCDC66, CYP2C8, SACK1C, MYL6B, MTG1, CERS6, LYST, ANKDD1A, SDHB, CSNK1D, C10orf62, PSMB3, TRAK1, PAN2, IGF1R, C1orf21, CCDC126, USP50, SPIRE2, UFD1, ZSCAN23, SIRT3, SLC26A3, SORBS1, MTMR12, APOBEC3B, CRIM1, NAT8, NINJ2, CFAP119, FHOD1, F12, SLAIN2, E2F1, BPIFB4, AHRR, SPRED2, AKAP11, FASN, KCNQ4, KLC1, PGBD3, CUTC, DIPK1A, ARSA, P4HA2, SCD, GOLPH3L, GPR18, ZSWIM7, B4GALT5, PMM1, LIMD1, ERMN, ATG7, PNRC1, EHBP1L1, GALC, SOHLH2, CSTPP1, JUP, DMAC2, EIF6, FLYWCH1, INTS6L, ITPR3, RTEL1, MOB2, WHRN, MICU1, GABPA, TMBIM1, CLCC1, ANKFY1, PIF1, MAN2A1, ZSCAN31, SLC16A9, MVK, UEVLD, NKX2-5, NIPSNAP1, LCAT, FIG4, NKPD1, CSMD1, ANGPTL3, TBX2, NFIC, SDK1, BAK1, ZNF875, H6PD, PTGER3, TRIP6, TIMMDC1, HIVEP2, FNDC4, DOCK7, PPM1E, GIT1, NDST1, AKR1C3, XRCC3, ENPEP, RIF1, SCGB1C1, TG, MZT2A, ACSM6, GBGT1, PCGF2, MEIS2, CEP68, NMUR1, NIF3L1, DSCAM, RAB6B, TNFRSF19, RGS14, PCM1, MLEC, MTHFD2L, NR1H3, CCL28, DAB2IP, BUD13, NOTCH2, DYDC2, ATP6V0D1, CPN1, CYP4V2, PKNOX1, NECTIN3, GDF5, SLC22A5, MROH1, TMEM229B, LDHAL6B, LMAN2, CERS4, ATP13A3, STRADA, ILRUN, PPM1H, TTC39B, TRDMT1, HACE1, FAM168B, DTL, PLD4, FIBP, RUNX1, IGF2R, CYB5D2, ITIH4, PSMC5, NFS1, PYGB, RNF167, ZNF438, ECSIT, ANKRD11, PHLDB1, SLC9A3, WRNIP1, OGN, NUP88, PLCH1, RAD50, PHF19, ARHGAP24, CAMK2G, NEIL1, MLST8, LHFPL2, TMEM219, FRK, DNMT3B, ROR2, CDH4, WBP11, TRIM8, PPIL6, GSTM4, SLC1A3, NDRG4, KCNJ12, MORN4, DHDDS, HECTD4, SRPRB, AKR1C2, NAGLU, REV3L, KIAA0753, TACC2, PPP5C, MSH4, CWF19L1, TEP1, SLC10A4, RBKS, ETFDH, SLC3A1, CSNK1G3, PLCB4, LPIN3, IRS1, SPNS1, CBFA2T2, RIMS3, CERS5, TMEM247, B3GNT2, CD40, SLC22A10, SMIM29, VGLL4, WDR97, SNED1, SENP6, DHX57, TRIM13, TP53BP1, SNCB, KLHL22, CTPS1, B4GALT7, SMARCD2, IPPK, SNN, SIK3, GAS7, ASTN2, SEC31B, EBF2, RAPGEF6, BMAL2, TDRD10, TRIP11, AKR1C1, NUP153, CTSW, DAP, BAG6, TRAF1, CDHR4, TMED10, ZNF839, DOCK6, AFF3, TFDP2, CZIB, PANK2, FOXP4, ANGPT1, ARHGEF2, GNAT3, AIFM2, KEAP1, SULT1C2, INTS11, SUMF2, KHNYN, MROH5, SIN3A, ZNF569, PLEKHA1, ARHGAP9, THADA, FADS1, TSSC4, VPS37C, ROR1, ZDHHC19, ZNF287, BRICD5, MROH7, BLK, ATP13A2, CARD9, SLC9A4, SLC9A8, ARHGAP17, MACF1, NECTIN2, PMPCA, RHEB, NUDT19, PGK1, NHEJ1, NFATC2IP, AMZ1, RIC8A, DEPDC5, SNX17, LUZP1, RAC1, DHODH, PRKCB, CNTN2, PDZK1, RPL7L1, KLC4, HOXA5, PDILT, HLA-C, C8A, TDRD3, BAZ2A, MS4A4A, ADGRB1, ZNF827, B3GNT8, NRBF2, DEFB1, NUDT1, FTSJ3, MAP3K19, PLOD1, LGR5, CUX1, ITGA2, WIPF2, CFAP65, CLTCL1, GLB1L, SLC43A3, SOSTDC1, TEX2, ARPC1B, ATRX, CFAP263, GRHL2, FOXD1, IL23A, PARP10, DNAH1, ANKDD1B, NLRX1, FARSA, PCSK9, LIF, CTBP1, FLRT2, IGF2BP2, PABPC4, HDAC7, STIMATE, HDLBP, IDO1, PKN3, PSMD9, ACP3, ZNF664, ICA1L, BAIAP2L2, TCP11, HPS1, PARP16, FBXL5, PAM, TGFB2, OTUD7B, SUPV3L1, LACC1, ALDH18A1, KCTD10, ETFA, ZNF354C, MMAB, SIPA1, EXOC3, KALRN, PRRC2A, SLC1A4, PRXL2B, FKBP1A, CCDC181, PSMB10, TSEN15, LY75, B4GALNT3, PTPA, ZGPAT, PJA2, ELMO3, SETD6, ALPL, TSPAN3, PPP2R2B, SLC9A5, LACTB, GPR146, PIWIL2, STX8, PKD2, TMEM198, DLG4, SOCS5, ESCO1, ORM2, FLACC1, BET1L, LRRC45, SYT11, ALOX12, NCKIPSD, NEURL1, MAN1C1, PGAP3, SNAP47, RPS27L, HSF1, CRIPT, DPYSL2, SPATA7, GTF3C1, RASGRP1, ASAP3, LITAF, PIGL, DLK1, TNPO3, ARFRP1, AK9, ADAMTS4, RAB29, COLGALT2, CLSTN2, CEP43, CPLX2, METTL25B, PRLR, TM6SF2, CCDC85C, DYM, PIK3R3, BRD3, TEF, ST3GAL4, DAGLB, KCNJ16, M6PR, GPN3, ALDH1A2, PPIL1, LHFPL6, ZNF568, LIG3, ATG16L2, SMCO3, C12orf76, IFT88, MLXIP, GPRIN1, STARD9, GPR35, SMC5, H2AC8, MIPEP, NR3C1, AFF1, PHLPP2, PTPRJ, MAML3, NRDE2, TPK1, EFCAB13, GRAP2, PDE11A, RALGPS1, KLHL6, RSBN1, SLC17A3, UBAC2, C12orf60, CAD, FAM13A, CCDC77, PDE2A, PXMP4, TASOR, ITLN1, CDK5RAP2, TOPBP1, ADCY9, STARD10, DIP2C, SMYD1, FEN1, LSAMP, ZNF710, IFNGR2, CHRM5, FEZ2, ADAMTS7, DGKE, HERC1, ATP2C2, SUFU, MMEL1, KHK, C12orf43, ARHGAP26, ABCC1, PIK3R4, CBS, INTS2, DCBLD1, FAM107A, VGLL2, ANXA3, DEGS1, LRP11, AAMDC, TRIM38, GCNT4, BCL7B, GPR84, TMEM91, NFATC4, TMCC2, TMEM151B, AOC1, SPATA31F1, DDX56, SLC23A3, PASK, CFAP44, ZFP1, SBNO1, DDX42, CYP3A4, PGS1, PTPRD, CAPN3, XPNPEP3, PTPRG, ECI2, ZNF76, PDXK, TBC1D16, ADHFE1, PLCXD3, NUCB2, EPB41L2, MSH6, GNA12, RAPSN, TFPI, NLN, IQGAP3, TMEM163, PLVAP, SEMA3F, GTF2E1, DLGAP2, SLC22A23, HTR1D, FUT2, KCNK13, ZNFX1, SYN2, UGT1A6, ARL6IP4, TMED9, LAMA5, PRELID3B, TF, ESR2, AGBL4, DSTYK, IL18RAP, HDGF, KY, CNOT9, EPN2, FOCAD, TCTN3, CPNE1, DDX6, ALDH2, ROS1, NSG2, CLMN, PRMT7, LNPK, SLTM, B3GAT3, ABCG8, PLEKHO2, LPGAT1, IP6K3, OS9, UGT1A1, PDZRN3, SHANK2, NKD2, HAGHL, PATJ, TPRKB, PPIP5K2, GRWD1, DMD, ABLIM3, ECM2, NRBP1, MEI1, UBE2D2, ZBTB4, NOL8, KNSTRN, CTNS, GP1BA, ERAP1, MTERF4, NT5E, UBE2E2, POU2AF2, GADL1, KDM5C, GDPD1, TAF6, MOCOS, TPM1, RNF5, CTLA4, HABP4, KRAS, ZNF385B, MAP3K11, EPDR1, UBTD1, CSDC2, HSPA12A, LIN28B, NPHP4, ANGEL1, EME2, CELSR2, STK32B, FADS3, PRICKLE1, CYP27A1, TPD52, MAK, PDE4A, SMAD3, SUMF1, MCCC1, SUGCT, ZKSCAN4, SLC16A3, STARD3NL, MAP4, THEM4, GRB7, MARK3, LAT, MTMR11, IRGM, PTGDR2, KIF21B, GPLD1, ICOSLG, PRXL2A, INO80, AGA, SGF29, MAP3K4, TUT1, RPS20, C14orf39, GEMIN5, SPSB4, NBEAL1, VCPIP1, WDR24, GCKR, KSR1, RFTN2, CDK6, TMEM176A, FNIP1, NISCH, COLEC12, EPB41L4B, COMT, ELP6, SERPINH1, ERP27, SULT2A1, ITPR1, FDFT1, SLC7A5, ADH5, FOXO6, IL6R, CIT, RLBP1, GDAP1, SPARC, SERPINB6, GOPC, LEMD2, IKBKB, CYTH1, GSDMC, HIF1AN, DNM2, HSF2, DAGLA, SNAPC4, ABHD12, ADAT2, CDC42SE2, CPEB4, STAU2, UVRAG, RHOT2, CDKN2B, SLC12A9, LAPTM4B, TRIM4, POLR2E, RBM17, RMI1, SPPL2A, NPR3, CCDC82, POFUT4, NIPSNAP3A, KIAA0319L, MGLL, HSP90AB1, TLCD4, CCT4, CD53, NME1, PCDHGA10, NT5DC2, ACO2, STAT6, MAEA, NOS1AP, IL20RB, CNPY2, PRKCD, SLC2A4, ULK4, PM20D1, CNPY3, ZFP90, RFT1, NBEAL2, DKK2, RANBP10, SNUPN, PDE4DIP, CA8, PUS10, SACK1F, ACE, SND1, GSDMB, SHARPIN, MICALL2, PSEN1, THBS3, MORC1, ZNF841, LINGO4, CD109, DNAH6, CYP19A1, QTRT2, PKIG, CAMTA1, RASIP1, KRTCAP3, HAVCR1, RNF123, SEC16A, PREX1, DRC5, TMEM50A, ZC3H7B, C2CD4A, ADAP2, SLC38A7, RSPH1, SLC2A5, BICRAL, NPHP3, ZNF165, RNASEH2C, CYB561D1, EHBP1, ST7L, TSNAXIP1, NEK7, LAMC1, PILRB, ERI2, PCMT1, ST6GALNAC3, VWCE, RPS6KA2, F11, ANO6, CBL, MRPS34, NRDC, RASGEF1A, MAST2, PBX1, SPAG7, ZNF577, CSE1L, RAET1G, RTN4RL1, ACSL6, TNIK, ORMDL3, NOTCH4, COMMD5, C9orf152, SP110, GSK3B, DOK7, NDUFB8, AGO3, IP6K2, ACSM5, EXOC3L4, SRL, MACO1, CLK3, CYP21A2, DDX4, SACK1E, GNPDA1, MPP7, FOXA2, ABCB9, PNKD, TARS2, AGRN, COX7A2L, STARD13, MEF2A, FAM13B, FBXL20, OGFOD2, C1orf226, DLG2, EREG, NME7, TMEM116, GRIK4, IL16, WNT6, AKAP13, SLC16A10, LPL, RPS6KL1, KCNG1, PLA2G6, TMEM130, ATP1B1, IQGAP1, QSOX1, SFXN2, SNX33, SLC22A1, SLC27A2, SRRT, PTRHD1, PKDREJ, TMEM184B, GGTA1, ZNF585B, DNAH11, ITPK1, IRF5, PDE3A, MLXIPL, USP47, SETD2, PPP1R1B, KCNK10, RAC3, LTBP1, TMEM50B, KIZ, MKRN2, GATAD2A, GCDH, ZCCHC24, GALNT17, ARPC1A, CCDC157, FAM13C, PLCB1, PPP6R2, TMEM225B, CLOCK, PSMD5, CFAP299, CFAP251, GCH1, TNRC6B, CEP89, CHST12, ASB4, PRAP1, SLC26A7, TGFA, AP3D1, THSD4, MACROD2, ANTXR2, SH2B1, ZKSCAN3, TTC38, NT5DC1, TUT4, TREH, DARS1, PLCL2, SLC24A1, SPATS2L, RAF1, ERN1, GPAA1, ELOVL2, BIN1, HPSE2, BCL7A, RBM4, IPMK, EVL, CISD3, ATF6B, INCA1, BMPR2, PRKDC, RNF215, ATP5MF, C5orf58, CYP3A5, SLX4IP, MYO1H, GFOD2, STUM, SORT1, GPC5, GCSAML, PIGQ, PRDX5, PPARD, PDXDC1, CAV2, ZNF600, LRRC2, GRAMD2B, MAMSTR, APH1B, SYTL2, IL12RB1, GSDMA, GATA1, WAC, SFMBT1, SAMD13, UTP25, RAB14, SPIN1, TAGLN, ATOSA, ACP2, RPS6KA4, ADAMTSL3, TRAPPC9, ATP6V0A2, TMEM165, PCSK7, DOLPP1, RNF141, LBH, DHRSX, OSGIN2, PPP1R13B, PSMG4, HIVEP1, PKD2L1, PADI4, ZNF114, PI4K2B, PPTC7, CASP10, D2HGDH, F11R, SPPL3, MIGA2, NIPSNAP2, CCDC14, TLR4, NUTF2, ATAD5, ARHGAP1, ZNF408, EFEMP1, NINL, PBRM1, SCAPER, MYO16, ADAM10, AKAP10, CABLES1, YTHDC2, SNF8, CASP8, DOK6, CD79B, ACTN3, CD36, SLC12A4, BCS1L, SSBP2, MYBPC3, INPP5E, PNLIPRP2, UNG, CACNA1S, PIP4K2B, NLRP6, CALM3, MAPK8IP1, ADH4, SUCLG2, SUPT3H, GPAM, AKT1, MOV10, APOB, WDR90, MTMR10, FBXO39, INCENP, DOCK4, DNAH17, PROCR, CRAT, MISFA, SPC24, ETS2, ANKH, KLF14, MAP3K3, MGAT5, FCER1G, ZPBP2, SYCP2L, CELA1, TCEA3, TC2N, ANKRD55, NEDD4, CENPP, USP37, USP30, STRIP1, ANKRD13B, DCP1A, GOT2, KDM4C, BLTP3A, POLG, SMARCA2, FYN, CROCC, ANAPC4, AZIN1, DHX33, L2HGDH, GBE1, RRN3, ZC3H12D, CDCA7L, ADK, LRFN5, GALR1, PSMD13, TRPM7, CPVL, SEC24C, FAAP24, APOC1, CD226, CFLAR, PHAX, ZNRF2, MTA3, PEX6, CNOT10, DELE1, ITGB3, GKAP1, HSD11B2, KRT23, LRIG1, LRRK2, CCDC39, UQCC2, PIGV, B4GALT3, CNTRL, STK32A, TMED2, TMEM168, STRADB, PTPN23, FMO3, FKBP5, DNAH10, SRD5A3, SNU13, ADCY4, RNF125, MAPDA, IL33R, CNTN5, IFT81, ABCC4, DYNC2I1, RBL1, ZNF367, C17orf67, KHDRBS2, ATR, LACTBL1, NMT1, ZNF75D, DYSF, NOS1, SIAH2, CPXM2, MAT1A, MAB21L4, BLTP3B, GTF2H5, RHPN2, ZNF618, KMT5A, F2R, DIP2B, HPS5, KCNQ3, PEX1, FIS1, XXYLT1, SPTLC3, BMP4, GFPT1, ARAP1, ABLIM2, ATXN3, RBPJ, DUSP4, GALNT11, SNTG2, SCLY, EXTL3, AAK1, MYH14, CDC42, SPMIP7, MEGF9, INSR, STEAP1B, PRKCE, N4BP2L1, CCDC71, ZCCHC4, EPS15L1, HBS1L, MASP1, ASS1, TNFRSF14, ELF1, TXNDC11, MX1, INAVA, CCSER1, ALOX5, HORMAD1, ALDH5A1, HS3ST4, C5orf47, SNRPC, PHACTR1, JAKMIP1, RBFOX3, TDRD9, SYCE2, CNTNAP1, ABTB2, BMAL1, PSMB2, PLTP, ENTPD1, CNOT1, PSMD2, AIRE, EIF4E2, L3MBTL3, FARP2, GBA1, PXK, NAV1, ALDOA, NUCKS1, IPCEF1, MLN, MCM6, ADGRE2, FGF11, KCNH6, DOCK3, PPID, ARFGEF2, KIRREL3, CFAP97D1, LNPEP, C5, TMC7, CDK10, TACR1, PITPNM2, PCCB, SYBU, PAPSS1, MPHOSPH9, TYK2, ATXN7L2, ENAH, PINX1, LDHA, TDRD12, FGFBP2, RHCE, PYROXD2, FN3K, PHYHD1, CNKSR1, JMJD4, LOXL1, GRIA1, TEX35, TKT, RPS6KA1, ACSM3, VTCN1, MGAT4C, SMPD2, MDH1B, CACNA2D4, EXOSC4, GNG11, CYB561A3, DCHS2, JAZF1, FGF13, ACTN4, EZH2, UBASH3A, CNBD2, KCNH2, NAALAD2, PAICS, MPP3, ATP13A1, PITX3, ACBD4, CCNT2, NYNRIN, EBPL, UBE2Z, DCAKD, POU2AF3, FGD5, FCRL3, FOXN4, TMEM81, COPB1, SCMH1, NBPF3, UBE2L3, FGL1, NTAN1, BCR, UBE3A, C8orf34, CEMIP, PPIL3, KRI1, ZNF638, CCDC47, FAM167A, ALX3, CTNND2, SEZ6, MTRFR, IMP3, LRSAM1, TBC1D7, ZFAND2A, ERCC4, NKX2-3, MYNN, ATP5MC1, BHMT, FOXF1, BMP8A, DCLK1, TNFRSF11B, ZBTB38, CCDC91, CRHR1, REST, GMPR, PAN3, UTP18, STARD3, QSOX2, TTLL5, MEGF11, LRRC49, KIF15, PLXNA3, TSNARE1, SLC22A3, PLD5, NLRC5, RMI2, ANXA9, MTMR9, GPATCH2, SLFNL1, ANKRD9, DNAH14, PPP1R14B, GCK, PRDX1, CD6, CXCL5, CARF, KCNQ5, CDK2AP1, DRC11, TEKT1, COBL, KCNAB1, MMP24, PCOLCE2, ACADS, PTPRM, INPP5B, ELL, TBCD, RHOQ, PNMA8A, RPIA, PNO1, CAMTA2, MYPN, CDH3, PLA2G15, KCND3, NAA60, PLCD3, MFAP2, PIEZO1, ZNF541, DSCC1, DUS1L, SCNN1D, CYTL1, TAB3, CABLES2, BSND, IL18R1, LTB4R, TCHP, SLC25A45, PRORP, LRP4, ZNF317, ADAMTS3, CCDC122, TRPT1, PRR13, NMU, ZNF274, ZDHHC18, NTN5, HPR, STAMBP, BABAM2, YY1AP1, GAD1, EFR3A, EFNB3, DOT1L, LGALS4, PIK3R6, PHGDH, COMMD7, ANAPC7, SLC7A2, EXOC6B, FANCI, CPE, SLC25A1, WRAP53, ITGB6, COX19, MARVELD3, PLCB3, ATF3, PSRC1, S100A10, GAB2, BEND6, FKBP2, ELAPOR2, INTS12, ALDH1L2, ERAP2, CCDC116, DAG1, SPOUT1, CISD1, TULP4, SLC6A13, CTCF, NUDCD3, GLIS1, KATNAL1, TNC, ZNF670, ATP2A1, MICAL1, RFLNA, PCNX2, STAU1, ITSN1, SLC7A9, LARP4, GIGYF2, KIF11, DNAJC13, APOE, NXPE1, DEF6, APIP, SHE, UNC119B, PARD6A, BCKDHA, NCR3LG1, BRAF, BTBD16, CAPN10, PPIF, UVSSA, UMAD1, TMEM258, CMYA5, WDFY3, METTL26, SIVA1, ADARB2, PSMC3, BTN2A2, ASCC2, SBNO2, FRS2, EHD3, MAFF, CIAO3, LIPG, F2, GTF2H3, CALR, VXN, CLN3, ALDH1L1, PRDX6, SPTY2D1, ESR1, SLC17A2, ABL1, DCAF7, TRAF3IP2, VIL1, ACADM, MYRFL, GNAL, CYP4F11, ARVCF, CABP1, DCTN2, ERICH4, AGER, KCNK17, GABRR2, TM9SF4, UQCC1, ATP5MC2, ADAP1, GMCL1, MRPS22, BUD31, NHSL2, CPPED1, ADAMTSL1, FYB1, ISCA2, RPE, TNPO1, ENTR1, PPA2, NUDT3, EXOSC5, H1-2, DISP2, SPTBN5, STX1B, MSH2, ZNF98, IZUMO1, CTRL, RAB3GAP1, EIF2AK1, GRB14, C1orf141, MFN2, SP140, EPB41L1, NARF, NUDC, CEP72, PRKCA, TOM1, PLA2R1, ZNF653, MXRA8, MYBL1, GLDN, EFEMP2, ZRANB3, CEP83, NFYC, HDAC4, ACTR1A, SIDT2, FARS2, TBC1D10A, PDLIM4, GAL, FBXW9, CETP, BEST1, BHMT2, RPP14, MMP28, NCOA1, CEP250, MAPKAPK5, RELB, BICD2, KLRG1, SEMA4D, CLGN, CPSF4, SLC6A12, NWD2, SPATA21, MET, RTN4RL2, WT1, UIMC1, RAPGEF4, PCDHA13, G6PC2, NPPC, MYL3, LRRC34, ADGRG6, SLC26A6, PARK7, RCL1, ANXA4, ZNF521, PIK3C2A, DNAJC16, CREM, KCTD2, GSTM3, IMPDH1, ACSM1, THOC5, STAT3, OTUD3, IVD, CYP4A11, PDE10A, MAPK9, DNAJB12, SYNGR1, ARHGEF28, ATG4C, IL5, CYLD, LHPP, FBN1, TMEM263, ERFE, GPSM1, MARK4, ABCG5, PILRA, PRAG1, TMEM89, CAPN12, PSORS1C1, DCAF16, ABHD15, KIF9, INPP4B, AGPAT1, ACAP3, CNGB1, PPP3CA, GPCPD1, MAU2, EVI5, SLC35F1, MYRF, DUS2, HSD17B13, AGPAT3, DNAJC27, ACHE, SLC68A1, SLC25A26, SPATA32, ARHGAP10, CABYR, ZRANB1, NME1-NME2, AFDN, SLC38A11, ZNF774, MIIP, ABCA1, TTLL6, MEPCE, CCDC57, SLC7A6, RFFL, PCSK5, SLCO1C1, SLC2A9, TMEM266, NABP1, GLS, ARHGAP29, RPN1, ACSS1, IL12RB2, WDR33, GATAD1, KCNMA1, ERBB2, POLR3H, MPV17L, LAMC2, DCDC2, RABEP1, OPLAH, DLST, CSMD2, UBA7, FDPS, NDE1, ATRAID, H4C8, CYP2E1, PADI2, CUEDC1, IL10RB, NEK4, TSC22D4, HEXIM1, H2AJ, FBN2, NDUFS2, NUPR1, PPARA, ZNF687, OPHN1, LYRM4, FAM193B, FHIP1B, R3HDM2, CCDC12, HSD17B11, GPBAR1, EEF1AKMT2, KYAT3, SBSPON, PRR5L, NOD2, HHEX, CPNE2, AHNAK2, TRIM59, GOLGA8A, SCG5, ADAMTS17, PLD2, EPHB4, EDEM2, ARPC2, TET2, CATSPERZ, XPO4, MAPRE3, GRINA, SLC60A2, MRTFA, WDFY4, CHD7, KDM2B, BACH2, NEIL2, SNX13, KLHL26, AP1S1, CD244, SLC7A10, SYCE1, TOMM40L, CEP85L, CPT2, SNX29, COQ10B, LIN7A, ABO, TAFA5, PSMD3, PTPN22, MAML1, KLHDC2, CERT1, GRID1, PLEC, PLEKHH2, N4BP2L2, EMCN, SRPK2, PRKN, PSMA1, FAM117B, ZNF736, APOBEC2, CHLSN, HEATR4, HAGH, STAT2, B9D2, APEH, MYO1D, RWDD3, ILKAP, PLCD4, UBE3B, SNX32, CCNO, RASGRF2, CAVIN1, SCGN, SKAP2, CGREF1, DOK4, PTK2B, COG6, ZKSCAN5, GNB4, CASTOR1, ENO3, STIM1, SLC30A7, TBKBP1, GTF2H1, ALMS1, VWA5A, AP2B1, ZNF490, MTDH, MYO7A, ARHGEF11, JSRP1, SCN5A, GCNT3, SLC22A4, RAB17, ZNF462, PHTF1, MEIOB, SOWAHA, TNFSF15

Column: 41467_2018_7692_MOESM8_ESM.xlsx-Pulmonary_Cluster-eGene
Caption: B, of eQTL associations with the target genes within the FADS region (Supplementary Data **5**)  Dataset 5
Genes (170): GCKR, RPLP2, ZSCAN12, INTS12, KERA, MARK4, MTMR3, FNDC4, LMAN1L, ACTMAP, SLC25A16, HYKK, FAT3, GSTCD, EPB42, PPIE, SCLT1, NUDT5, RGCC, MID1, CSK, ADAM19, SCUBE3, TMEM170A, IL6R, MPP7, RETSAT, TCP11, ERCC2, FBXO38, ARHGEF17, CYP2A6, ACTN1, GOPC, RIF1, BCAR1, RIN3, CHPT1, RAD52, DCDC2, CHST3, ETV7, ITGA9, RPL10A, TDRD10, ADAMTSL2, ULK3, ITGA1, LRP1, SETD4, RBM43, MRPL44, SRP72, SMYD3, NF1, DOCK4, SHE, SLC7A8, CLPTM1L, KLC3, OPCML, MICB, CHRNA4, FGFR1OP2, ZMAT5, POLR1G, NPNT, EGLN3, PSD3, HERC1, NRG1, RPTOR, ZNF76, NOTCH4, DCBLD1, SERPINF2, LMLN, SEMA7A, IREB2, CHRNB4, TGM7, ROS1, LRFN2, PSMA4, MIPEP, FUCA2, PTCH1, ADAMTS7, TBCK, CROCC, USP15, SPMIP8, WHR1, BBS5, FAM168A, PPP2R5E, SPDYA, CPLX3, ZKSCAN3, CDHR3, TAFA2, DDR2, TGM5, P3H2, TGFB2, S100P, TFB2M, BPTF, KLHL7, CHRNA3, RHBDD1, CAMK1D, ATP13A2, DNAH11, MYO7B, NIPAL4, NID2, STMN4, MFAP2, DIO2, SLC39A8, ZSCAN31, LRMDA, CLASP2, TUSC3, WDR81, FCGRT, TERT, GPT2, LY6G6C, ASCC1, MADD, CHRNA5, C4orf33, ALDH16A1, SLC35F4, PPA2, APOM, NTN4, UPK3A, ASTN2, SPOCK2, MPI, CFDP1, TP53BP1, UTP25, EFNB2, CELF1, TEAD3, PADI2, BDNF, MMP15, CAMKK1, IL1A, CLDN16, BLTP3A, SDHB, MECOM, SPHKAP, ERCC1, DEUP1, RAB4B, PCK1, TNS1, COQ8B, LTBP1, ARL9, ETS2, TP63, EGLN2

Column: 41467_2018_7692_MOESM8_ESM.xlsx-Skin_Cluster-eGene
Caption: B, of eQTL associations with the target genes within the FADS region (Supplementary Data **5**)  Dataset 5
Genes (79): GRM5, NKD2, SPATA33, TCF25, SPG7, PADI6, ATP2B2, SLC12A1, CATSPERT, HERC2, TMEM129, TNFRSF1B, TERT, CTSS, SPIRE2, CPNE7, NCOA6, MANBAL, LRCH2, PTPRR, ITCH, INPPL1, TGFBI, FLACC1, BNC2, GRID2, CBFA2T2, DRC4, MAFF, ASIP, HORMAD1, ANXA9, FANCA, TUBB3, MTAP, CASP10, ANKRD11, CTSK, CHMP1A, AMACR, FNIP1, ZNF205, PLA2G6, CRIM1, PRDM15, PARP1, IRF4, TPCN2, LRRC34, MAP1LC3A, BAIAP2L2, ITSN1, STRADB, TP53INP2, ANAPC5, MC1R, ACSF3, NTM, MX2, NT5DC1, TMEM184B, TGM3, VPS9D1, CDK10, RALY, AAK1, TOP6BL, ARNT, CASP8, DEF8, SOCS6, NAPB, EXOC2, PCSK6, CLEC7A, PIGU, LRRC36, DBNDD1, BCORL1

Column: 41467_2018_7692_MOESM8_ESM.xlsx-Immune_Cluster-eGene
Caption: B, of eQTL associations with the target genes within the FADS region (Supplementary Data **5**)  Dataset 5
Genes (225): CHCHD3, CXCL3, TBCA, SLC25A17, RASGRP1, SUOX, CCDC88B, C5orf15, ELL, VPS13A, SLC25A12, SMAD3, HOXA7, ZNF410, IL1RN, L3MBTL2, SMARCE1, IRF7, NDFIP1, EFNB3, GCN1, MEI1, BCAR1, PPP1R1B, IFT80, TDRD10, MANBA, TJP2, TTLL11, THOC5, SLC9A4, P4HA2, DLC1, PNKD, SYT14, CLEC16A, CFDP1, MTMR3, PEX19, MXI1, CCT4, TRIM29, RBM6, PSMD3, PLXNA1, PPFIA2, IL18RAP, KPNA4, KRT222, EIF4E, RPS6KA4, PTH1R, CDHR5, TMPRSS6, HNRNPC, PCBP3, FCRL6, PMEL, LYRM9, GSDMA, IFI16, INPP5D, RAG1, VPS41, GRB7, BLK, PTPN22, TGFA, ALDH2, TSLP, TENM3, CD226, GATA3, WDR36, IL27, LMBRD2, CARMIL1, ATP1A2, BLTP1, ARPC2, FAM167A, PPEF2, PLCL2, MANSC1, HOXA5, MED20, TMEM232, USP38, LRRC59, INO80, IL2RB, DEAF1, DNAJC27, TH, PRAG1, APEH, AARD, STK36, ZEB1, SEZ6L, HHAT, HELZ, DEXI, EML5, CDC42SE2, SLC22A4, MSL1, AGAP1, IKZF4, POLR3H, CTNNA2, ERBB2, RUFY3, IL13, CATIP, DMD, SSUH2, IL6R, FCRL3, TLR1, ASCC2, ALDH8A1, COLEC10, FAM114A1, DSCAML1, CTLA4, CASQ2, IL33R, RFTN2, GSDMB, PLCL1, GPBAR1, SKAP2, FUNDC2, RMI2, CENPW, ZNF665, SULT1C2, DENND4A, AIM2, PTEN, IL18R1, TMEM170A, FBXW2, TMBIM1, BLTP3A, NOS2, PDLIM4, HBS1L, SLAMF7, LRCH1, IL12RB2, PRKD2, PHRF1, ZPBP2, IL15RA, LMO7, SCUBE3, ORMDL3, RAB5B, IL33, PDGFD, STARD3, TYK2, RNF123, CASC3, FAM47E, KLRF1, CISD2, ANK1, LRRC8C, IGF2, TNFSF15, ARNT2, PPP1R14B, RIGI, MED24, TLR6, RANGAP1, CXCR1, SHE, UBAC2, TMEM161A, PSMD14, AFF3, LRRD1, PRPF40B, SLC1A5, CKAP2L, HECTD4, DOK6, PLCB3, ACKR1, PREX1, GNB1L, FBXW8, MAPK6, RAB27A, HPSE2, KDM4C, C1QTNF6, PRICKLE4, PGAP3, SLC30A8, JAKMIP1, CTSH, PEX14, SRRM1, SLC22A5, ADCY3, MTTP, DIP2B, ACO2, ERBB3, RNF25, FSTL4, FRMD8, POGLUT1, SBK1, AGPS, TPK1, BBX, FBXL20, RAD50, POGZ

Column: 41467_2018_7692_MOESM8_ESM.xlsx-Mood_Cluster-eGene
Caption: B, of eQTL associations with the target genes within the FADS region (Supplementary Data **5**)  Dataset 5
Genes (238): DCDC1, DPY19L3, CEACAM7, UBE2R2, CHST8, MGST3, ITIH4, ANKRD17, FGD6, MKX, LMAN2L, PEPD, TLL2, RFC4, LYRM4, INPP4A, SENP1, ARNT2, CLDN7, NT5C2, WBP1L, EIF2AK4, TWF2, DNAJC18, IL22RA1, TPGS2, COG5, YJEFN3, PCBD1, CAV1, HDAC8, COA5, MDN1, DYNC1LI1, COPB1, FANCA, KIF24, SDCCAG8, SNX8, CLOCK, SLC12A1, LYLDT1, SFXN2, DNAH10, CDKL5, PBRM1, MYOM3, PLK1, ALDH1A2, PPP2R2B, MMP16, LRRFIP2, C2orf15, DUT, ACADVL, MBD2, SIX6, ALDH9A1, IRS1, HYCC1, ANGPT4, TMEM63C, UNC50, GARNL3, BCHE, DDX55, C1orf54, SLC23A1, RERE, CCDC92, RPGRIP1, SH2D4A, ACTN3, GRK3, CTSF, SEMA3D, DCTN5, GLYCTK, SLC30A10, CPNE7, RYR2, RFT1, SLC35F2, CDK10, KDM7A, ZNF664, DIRAS2, KLF16, SLC2A8, ARHGAP12, AGTPBP1, TCF25, CACNB3, EPHB1, TNK1, CEBPG, LYPD6, TM6SF2, ELFN1, GGA2, GNL3, MACROD2, CENPB, MAMSTR, GLT8D1, MNX1, WDR20, TMEM165, INAVA, ECM1, HIVEP2, PNPLA8, KDM4C, AS3MT, TDRD9, SLC45A4, SUGP1, SLC44A5, SCAMP2, KCNMA1, MST1R, EFNA5, MSRA, ZNF507, SACK1E, PPM1M, MOB1A, PARD6B, IZUMO1, NFKBID, PALB2, ARL3, CACNA1S, GSDME, AP3D1, ZNF490, SNORC, PITPNM2, KIF21B, ATP8B3, HAPLN4, CDCP1, WHRN, ANK3, RPS6KA2, PRSS3, CDK14, RBMS2, CRACDL, CAV2, PPP3R1, MORF4L1, GULP1, LYPLAL1, TRIM26, HDAC4, EARS2, RPRD2, ADISSP, EIF2A, SUPT3H, CD72, MYEF2, NSMCE2, NGEF, VPS26A, ANKRD6, RAB10, SDSL, MRM2, HEATR4, TRIOBP, CDK2AP1, FOXN2, TCTN2, ZNF502, SMYD4, SPIRE2, NAA60, SH3BP5, PDE3A, CDCA7, KCNIP1, MYO10, UNC5D, NEK4, NPHP4, CIAO3, HCAR1, DDX25, TARBP1, ANKRD36, KATNA1, SRD5A3, DPP3, TES, H2BC12, AFAP1, CTSH, RBFOX1, RASIP1, ADAMTS14, ADIPOQ, UQCC5, FUT2, PPP1R21, SPTBN2, RABAC1, C14orf39, WDR82, CDC25B, TMEM131, SFMBT1, CKAP4, NT5DC2, TMEM140, MUSTN1, KNG1, KIF5B, CTDNEP1, SNAP91, TEK, TMCO1, KCNS1, ELP5, ZNF79, PRSS35, DLG4, CHMP1A, NUDT2, ARHGEF12, TMCC1, GRIK5, LRRC4C, ICOSLG, STIMATE, HBP1, CDH13

Column: 41467_2018_7692_MOESM7_ESM.xlsx-Sheet1-Gene
Caption: The largest observed multimorbid cluster (Supplementary Fig. **4**)  Dataset 4
Genes (5): FEN1, FADS2, FADS3, FADS1, MYRF

Column: 41467_2018_7692_MOESM5_ESM.xlsx-CoDeS3D-Gene_Name
Caption: gained by the integration of spatial data, we took all 339 daSNPs on chromosome **2**  Dataset 2
Genes (286): GAS2L1, TEF, MOV10L1, SERHL2, SNU13, PANX2, UFD1, RSPH14, MOK, SHANK3, GNAZ, MGAT3, ASCC2, DGCR2, PLA2G6, YWHAH, RFX2, APOBEC3B, SH3BP1, CIMAP1B, MPST, RAB36, NOL12, TOM1, SEC14L4, CACNA1I, C1QTNF6, HORMAD2, PHETA2, L3MBTL2, BAIAP2L2, LRRC75B, HMGXB4, GCAT, TXN2, DMC1, CELSR1, TNRC6B, H1-0, MEI1, BCR, MSI2, ZNRF3, RPL3, MIEF1, WBP2NL, FBLN1, NCAPH2, MAPK11, RHBDD3, NF2, IREB2, NAGA, APOBEC3D, UQCR10, FBXO7, TTC38, POLR2F, CARD10, CYP2D7, APOBEC3A, CABP7, DGCR6, UPB1, HSCB, PPIL2, MICALL1, GGT1, MAFF, PLA2G3, TMEM184B, ZNF236, GSTT4, HDHD5, ARFGAP3, ASIC2, PNPLA3, MN1, RNF215, RNF216, P2RX6, CSDC2, TRABD, ADA2, UPK3A, CRELD2, MEGF11, MAP2K6, PRR14L, SF3A1, COMMD1, SELENOM, C22orf23, RTCB, ADSL, MAPK1, RIBC2, VAV2, PMM1, PLB1, XRCC6, SELENOO, MCAT, ATP6V1E1, KLHDC7B, ACO2, SYNGR1, TRIM2, TAFA5, SSTR3, APOBEC3C, SLC25A1, MRTFA, TBX1, YPEL1, SACK1F, RTL10, SMIM45, ABL1, ZMAT5, IL17REL, SLC5A4, ARSA, PARVB, SPECC1L, SCO2, MLC1, PIK3IP1, TST, PTPRN2, PISD, LGALS1, CCDC116, FAM227A, TTLL1, MTFP1, SRRD, CYP2D6, MYO18B, ZC3H7B, EPHB2, SLC2A11, CDC42EP1, SYN3, CCDC157, SEZ6L, C22orf31, TXNRD2, IGLL1, LIMK2, PACSIN2, APOL1, CDPF1, LHFPL6, TRIOBP, SMARCB1, PARVG, ACTN1, GTPBP1, SLC7A4, CHKB, HRH1, RNF185, ATXN10, XPNPEP3, CECR2, SMYD3, EMID1, PPM1F, BIK, PPP6R2, KIAA0930, DESI1, CBX6, DST, PHF5A, UBE2L3, DGCR8, RAC2, NDUFA6, GPC5, HDAC10, TRMT2A, ZDHHC8, TCF20, ST13, MYH9, RANGAP1, EIF3D, LGALS2, ARHGAP8, POLR3H, TANGO2, SUSD2, RGS12, ALG12, GGA1, SPG21, DERL3, LARGE1, MICAL3, SEC14L6, ARVCF, TBC1D10A, CSF2RB, TTC28, MAPK12, NIPSNAP1, ANKRD54, PRODH, YDJC, SMDT1, TMPRSS6, NPTXR, COMT, RUNX1, HPS4, PPARA, TBC1D22A, GALR3, SLC16A8, TUBGCP6, MIOX, PIM3, SFI1, HIC2, IL2RB, SBF1, GTSE1, THOC5, TAB1, TOMM22, RAB11FIP3, CELF1, LIF, ZBED4, DDTL, PATJ, CHEK2, APOBEC3G, PKDREJ, LMF2, SREBF2, TYMP, SAMM50, KIAA1671, CLTCL1, PTPN3, STAG1, CHADL, CPT1B, SLC5A1, TPCN1, ANKS1B, CERK, CBX7, CSNK1E, XBP1, DRICH1, MTMR3, PICK1, CCDC134, SNAP29, GRK3, ZNF280B, ESS2, MMP11, TSPO, GRAMD4, PATZ1, EP300, SLC25A17, TTLL12, CASTOR1, TOP3B, NCF4, PVALB, CENPM, CABIN1, RABEP1, TPST2, CYTH4, C22orf42, AIFM3, SULT4A1, PNPLA5

Column: 41467_2018_7692_MOESM5_ESM.xlsx-GTEx-Gene_Name
Caption: gained by the integration of spatial data, we took all 339 daSNPs on chromosome **2**  Dataset 2
Genes (206): UFD1, ARVCF, CARD10, THOC5, TOP3B, YDJC, CYP2D6, SH3BP1, PIM3, MIOX, SYN3, CABP7, CLTCL1, GALR3, MPST, ARHGAP8, PARVB, TTC28, PLA2G3, GSTT2, TSPO, ALG12, TMEM184B, TAB1, MIF, MTMR3, PPIL2, MICAL3, HIC2, SELENOO, SCO2, ACO2, APOBEC3B, CCDC157, H1-0, GCAT, RHBDD3, MAFF, MGAT3, TCF20, DGCR6, COMT, HDAC10, SSTR3, DGCR8, BIK, NCF4, MICALL1, RTCB, CELSR1, ZNRF3, C1QTNF6, RNF215, GGT1, CDC42EP1, TRIOBP, SPECC1L, ARFGAP3, CHADL, CABIN1, CYTH4, EMID1, TEF, SBF1, WBP2NL, SEZ6L, SELENOM, ASCC2, DERL3, PARVG, SLC25A1, GRAMD4, CIMAP1B, DESI1, SLC16A8, RAC2, NDUFA6, CBX6, CCDC116, SULT4A1, AIFM3, GAS2L1, TNFRSF13C, TRABD, ZMAT5, TNRC6B, APOL1, PPM1F, IL2RB, XPNPEP3, SF3A1, NOL12, SNAP29, CASTOR1, TBX1, CACNA1I, MLC1, TUBGCP6, BAIAP2L2, TMPRSS6, SAMM50, SHANK3, PRODH, CRYBB2, TYMP, LIMK2, SLC5A4, PICK1, SLC7A4, XBP1, CENPM, PISD, SNU13, PMM1, FBXO7, P2RX6, LMF2, YWHAH, RAB36, TANGO2, HPS4, TOMM22, SUSD2, CRELD2, PNPLA3, ARSA, SLC25A17, PPARA, CYP2D7, UQCR10, LGALS1, GGA1, SEC14L6, SRRD, TOM1, DGCR2, CHEK2, UPK3A, LIF, SMDT1, MAPK1, TBC1D10A, MEI1, PNPLA5, CSDC2, PVALB, NPTXR, SYNGR1, SREBF2, MCAT, PATZ1, DDT, TXNRD2, PHETA2, MTFP1, PACSIN2, UBE2L3, IGLL1, GNAZ, GSTT2B, CHKB, DRICH1, MN1, LGALS2, PLA2G6, MAPK12, C22orf31, TST, TTLL1, ZBED4, TTC38, HSCB, C22orf23, CPT1B, NIPSNAP1, GSTT4, ADSL, MRTFA, RNF185, TPST2, PKDREJ, EP300, RSPH14, SMIM45, APOBEC3A, L3MBTL2, APOBEC3G, SFI1, POLR3H, NAGA, HMGXB4, SLC2A11, BCR, DDTL, GRK3, RANGAP1, SMARCB1, PIK3IP1, CDPF1, ZDHHC8, TTLL12, KLHDC7B, NCAPH2, GSTT1, CCDC134, MOV10L1
